Paper: PMC6922633
Source: Rummagene, which extracts columns of genes from supplementary tables. Genes are given as human symbols even where the study used another organism, and not in the table's order.

Column: elife-43302-fig5-figsupp1-data1.xlsx-Figure_5_Supplement_1A-Gene
Caption: Dataset for Figure 5—figure supplement 1A
Genes (20): ANXA1, ATIC, CDK1, CNN3, EIF2S1, EIF3J, FUBP1, GSTO1, HDLBP, HSP90B1, HSPA5, PDIA4, PDLIM1, PEBP1, PSAT1, SEC61A1, TAGLN2, TKT, UBE2N, ZC3H15

Column: elife-43302-fig5-data2.xlsx-Figure_5G-Gene
Caption: Dataset for Figure 5G
Genes (123): AHCY, AKR1B1, ALYREF, ANXA1, ARF3, ARF4, ARHGDIA, CACYBP, CCT7, CDK1, CDK2, CHID1, CHMP2B, CKB, CLU, CNN3, CTSD, CTSZ, DCD, DHX15, DNAJC8, DNAJC9, DSG1, DSP, EEF1D, EEF1E1, EEF2, EIF2S3, EIF4B, ENO1, EZR, FKBP1A, FLG2, FLNB, FLYWCH2, FUBP1, GANAB, GAPDH, GGH, GLO1, GSTP1, GTF2F1, HMGB1, HMGB2, HRNR, HSP90AA1, HSP90B1, HSPA4, HSPA5, HYOU1, JUP, KHSRP, KRT1, KRT10, KRT14, KRT16, KRT17, KRT2, KRT5, KRT6A, KRT6B, KRT77, KRT78, KRT9, LDHB, MAGT1, MSN, MTHFD1, NME1, OAT, PAICS, PARK7, PCMT1, PCNP, PDIA4, PDLIM1, PEBP1, PFDN2, PFDN6, PGK1, PHGDH, PKM, PKP1, PLS3, PPIA, PPIB, PQBP1, PRCP, PRDX1, PRDX2, PRDX6, PSMA7, PSPC1, RAN, RPL27, RPS25, RPS27A, RUVBL1, S100A11, SART1, SBSN, SF1, SLC3A2, SMC2, SNRPB, SSB, ST13, STIP1, SUMO2, TAGLN2, TARS1, TKT, TMED2, TMPO, TPI1, TUBB2A, UBA1, UCHL1, VBP1, VCL, YARS1, YWHAE, YWHAQ

Column: elife-43302-fig6-data3.xlsx-Figure_6G-Gene
Caption: Dataset for Figure 6G
Genes (58): AHCY, AKR1B1, ALYREF, ANXA1, ARF3, ARF4, CCT7, CDK1, CHID1, CLU, CTSD, DSP, EEF2, EIF2S3, ENO1, EZR, FLNB, GANAB, GGH, GSTP1, HMGB1, HMGB2, HSP90AA1, HSP90AB1, HYOU1, JUP, KRT10, KRT17, KRT2, LDHB, MSN, MTHFD1, PAICS, PCMT1, PEBP1, PGK1, PHGDH, PKM, PPIA, PPIB, PRCP, PSMA7, RAN, RPL27, RPS25, RPS27A, RUVBL1, SMC2, SNRPB, ST13, TAGLN2, TARS1, TPI1, TUBB2A, UCHL1, YARS1, YWHAE, YWHAQ

Column: elife-43302-fig6-data2.xlsx-Figure_6D_E-Gene_Symbol
Caption: Dataset for Figure 6D and E
Genes (2360): AAAS, AAMP, AAR2, AARS1, AARS2, AASDHPPT, ABCB10, ABCB7, ABCC1, ABCD3, ABCE1, ABCF1, ABCF2, ABCF3, ABCG4, ABHD10, ABHD12, ABI1, ABRACL, ACAA2, ACACA, ACAD11, ACAD9, ACADM, ACADSB, ACADVL, ACAP2, ACAT1, ACAT2, ACBD3, ACIN1, ACLY, ACO1, ACO2, ACOT7, ACOT9, ACOX1, ACP1, ACSL1, ACSL3, ACSL4, ACTBL2, ACTC1, ACTG1, ACTL6A, ACTN1, ACTN4, ACTR10, ACTR1A, ACTR2, ACTR3, ADAR, ADD1, ADH5, ADI1, ADISSP, ADNP, ADPGK, ADPRS, ADRM1, ADSL, ADSS2, AFF4, AFG3L2, AGAP2, AGK, AGL, AGPAT2, AGPS, AGTRAP, AHCY, AHNAK, AHSA1, AIFM1, AIMP1, AIMP2, AIP, AK1, AK2, AKAP12, AKAP13, AKAP8L, AKR1A1, AKR1B1, AKR7A2, ALB, ALDH16A1, ALDH18A1, ALDH1B1, ALDH2, ALDH3A2, ALDH4A1, ALDH5A1, ALDH7A1, ALDH9A1, ALDOA, ALDOC, ALG1, ALG5, ALYREF, ANAPC1, ANAPC5, ANAPC7, ANKFY1, ANKLE2, ANKRD17, ANKS1A, ANP32A, ANP32B, ANP32E, ANXA1, ANXA11, ANXA2, ANXA3, ANXA4, ANXA5, ANXA6, ANXA7, AP1B1, AP1G1, AP1M1, AP1S1, AP1S2, AP2A1, AP2A2, AP2B1, AP2M1, AP2S1, AP3B1, AP3D1, AP3M1, AP3S1, APAF1, APEX1, API5, APIP, APMAP, APOO, APRT, AQR, ARAF, ARCN1, ARF3, ARF4, ARF5, ARF6, ARFGAP1, ARFGAP2, ARFGEF1, ARFIP2, ARHGAP1, ARHGAP11B, ARHGDIA, ARHGEF1, ARHGEF2, ARIH1, ARL1, ARL2, ARL3, ARL6IP4, ARL8A, ARMC3, ARMC6, ARMCX3, ARPC1A, ARPC1B, ARPC2, ARPC3, ARPC4, ARPC5, ARRB1, ASCC2, ASH2L, ASNS, ASPH, ASS1, ATAD1, ATAD3A, ATAD3B, ATG4B, ATIC, ATL2, ATP1A1, ATP1B1, ATP1B3, ATP2A2, ATP2B1, ATP5F1A, ATP5F1B, ATP5F1C, ATP5MF, ATP5MG, ATP5MK, ATP5PB, ATP5PD, ATP5PO, ATP6AP1, ATP6AP2, ATP6V0A1, ATP6V0C, ATP6V0D1, ATP6V1A, ATP6V1B2, ATP6V1C1, ATP6V1H, ATP8A2, ATPAF1, ATRIP, ATRX, ATXN10, ATXN2L, AURKA, B3GAT3, BACH2, BAG2, BAG3, BAG5, BAG6, BANF1, BAX, BAZ2A, BCAP31, BCAT2, BCCIP, BCLAF1, BCS1L, BICD2, BID, BLMH, BLVRA, BPNT2, BRD2, BRD3, BRI3BP, BRIX1, BROX, BSG, BTAF1, BTF3, BUB1B, BUB3, BUD31, BYSL, BZW1, BZW2, C10orf53, C11orf58, C17orf75, C1QBP, C1orf122, C1orf35, C5, C6orf120, C8orf33, CA8, CAB39, CACYBP, CAD, CALD1, CALR, CALU, CAMK2D, CAMKK1, CAND1, CANX, CAP1, CAPN1, CAPN2, CAPNS1, CAPRIN1, CAPZA1, CAPZA2, CAPZB, CARHSP1, CARM1, CARS1, CASP3, CAST, CAT, CAV1, CC2D1A, CCAR1, CCDC47, CCDC51, CCDC8, CCNB1, CCT2, CCT3, CCT4, CCT5, CCT6A, CCT7, CCT8, CD44, CD47, CD81, CD9, CDC123, CDC27, CDC37, CDC42, CDC42BPB, CDC50A, CDC5L, CDC73, CDK1, CDK13, CDK2, CDK4, CDK7, CDK9, CDKN2A, CDKN2AIP, CEBPZ, CELF1, CEP170, CERS2, CES1, CFL1, CFL2, CHD4, CHEK2, CHERP, CHID1, CHLSN, CHML, CHMP1A, CHORDC1, CHTOP, CIAPIN1, CIMAP1C, CISD2, CKAP4, CKAP5, CKB, CLASP1, CLCC1, CLCN4, CLIC1, CLIP1, CLNS1A, CLPB, CLPP, CLPTM1, CLPTM1L, CLTA, CLTC, CLTCL1, CLU, CMAS, CMBL, CMPK1, CNDP2, CNIH4, CNN2, CNN3, CNOT1, CNOT10, CNOT12, CNOT3, CNP, COA3, COASY, COG3, COMMD4, COPA, COPB1, COPB2, COPE, COPG1, COPG2, COPS2, COPS3, COPS4, COPS5, COPS6, COPS8, COPZ1, CORO1A, CORO1B, CORO1C, CORO7, COTL1, COX11, COX4I1, COX5A, COX6C, COX7C, COXFA4, CPD, CPNE1, CPNE3, CPOX, CPPED1, CPSF1, CPSF2, CPSF3, CPSF6, CPSF7, CREBBP, CREG1, CRKL, CRNKL1, CS, CSDE1, CSE1L, CSK, CSNK1A1, CSNK1D, CSNK2A1, CSNK2A2, CSRP1, CSRP2, CSTB, CSTF1, CSTF2T, CSTF3, CTBP1, CTBP2, CTNNA1, CTNNAL1, CTNNB1, CTNNBL1, CTNND1, CTPS1, CTR9, CTSA, CTSC, CTSD, CTSZ, CTTN, CUL1, CUL2, CUL3, CUL4B, CUTA, CWF19L1, CYB5B, CYB5R1, CYB5R3, CYC1, CYCS, CYFIP1, CYFIP2, CYP51A1, CYRIB, DAD1, DAP3, DAPK3, DARS1, DARS2, DAZAP1, DBN1, DBNL, DCAF16, DCAKD, DCD, DCDC1, DCK, DCTN1, DCTN2, DCTN3, DCTPP1, DCUN1D1, DCUN1D5, DDB1, DDOST, DDRGK1, DDTL, DDX1, DDX17, DDX18, DDX19B, DDX20, DDX21, DDX23, DDX24, DDX39B, DDX3X, DDX41, DDX42, DDX46, DDX47, DDX5, DDX50, DDX52, DDX54, DDX6, DECR1, DEGS1, DEK, DENND6A, DENR, DHCR24, DHCR7, DHRS2, DHRS4, DHRS7B, DHX15, DHX16, DHX29, DHX30, DHX36, DHX38, DHX9, DIABLO, DIAPH1, DIAPH3, DIMT1, DIS3, DKC1, DLAT, DLD, DLST, DMAP1, DMD, DNAJA1, DNAJA3, DNAJB1, DNAJB12, DNAJB6, DNAJC10, DNAJC11, DNAJC17, DNAJC2, DNAJC3, DNAJC5, DNAJC7, DNAJC9, DNM1L, DNM2, DNMT1, DNPEP, DOCK3, DOCK7, DPM1, DPM3, DPP3, DPP9, DPYSL2, DPYSL3, DRG1, DRG2, DSE, DSG1, DSG2, DSP, DSTN, DTD1, DTX3L, DTYMK, DUSP3, DUT, DYNC1H1, DYNC1I2, DYNC1LI1, DYNLL1, DYRK1A, EBNA1BP2, EBP, ECH1, ECHS1, ECI1, ECI2, ECPAS, EDC3, EDC4, EEA1, EEF1A1, EEF1A2, EEF1B2, EEF1D, EEF1G, EEF2, EFHC2, EFHD2, EFTUD2, EHD1, EHD4, EHMT2, EI24, EIF1AD, EIF1AY, EIF2A, EIF2AK2, EIF2B1, EIF2B3, EIF2B4, EIF2D, EIF2S1, EIF2S2, EIF2S3, EIF3A, EIF3B, EIF3CL, EIF3D, EIF3E, EIF3F, EIF3G, EIF3H, EIF3I, EIF3K, EIF3L, EIF3M, EIF4A1, EIF4A2, EIF4A3, EIF4E, EIF4E1B, EIF4E2, EIF4G1, EIF4G2, EIF4H, EIF5, EIF5A, EIF5B, EIF6, ELAC2, ELAVL1, ELMO2, ELOVL1, EMC1, EMC2, EMC3, EMC8, EMD, EMG1, EML4, ENAH, ENO1, ENO2, ENTREP1, EPB41L2, EPB41L3, EPHX1, EPRS1, EPS8L2, ERAP1, ERGIC1, ERGIC2, ERH, ERLIN1, ERLIN2, ERMP1, ERP29, ERP44, ESD, ESPL1, ESYT1, ESYT2, ETF1, ETFA, ETFB, EVX2, EWSR1, EXOC1, EXOC2, EXOC5, EXOC7, EXOSC10, EXOSC2, EXOSC3, EXOSC6, EXOSC9, EZR, F8, FABP5, FAF1, FAF2, FAH, FAHD1, FAM120A, FAM162A, FAM20B, FAM91A1, FANCI, FARP2, FARSA, FARSB, FAS, FASN, FASTKD4, FAT2, FAU, FBL, FBXL18, FBXL4, FBXO22, FBXO3, FDFT1, FDPS, FDXR, FECH, FEN1, FERMT2, FH, FHL1, FIGNL2, FKBP10, FKBP1A, FKBP3, FKBP4, FKBP5, FKBP8, FLG2, FLII, FLNA, FLNB, FLNC, FLOT2, FMNL3, FMR1, FN1, FN3KRP, FNTA, FSCN1, FTH1, FTL, FTSJ1, FTSJ3, FUBP1, FUBP3, FUNDC1, FUS, FUT5, FXR1, FXR2, G3BP1, G3BP2, G6PD, GAK, GALK1, GALNT10, GALNT2, GALNT7, GANAB, GAPDH, GAPVD1, GAR1, GART, GATAD2B, GBE1, GBF1, GCDH, GCHFR, GCLC, GCNT4, GDI1, GDI2, GEMIN4, GEMIN5, GET3, GET4, GFM1, GFPT1, GGCT, GGH, GHITM, GIGYF2, GINS1, GJC2, GK, GLO1, GLRX3, GLS, GLUD1, GMDS, GMFB, GMPPA, GMPS, GNA11, GNAI1, GNAI2, GNAI3, GNAS, GNB1, GNG12, GNL1, GNL2, GNL3, GNPDA1, GNS, GOLGB1, GOLIM4, GOSR1, GOSR2, GOT1, GOT2, GPC4, GPD2, GPHN, GPI, GPR157, GPR180, GPRC5A, GPRIN1, GPS1, GPX1, GRHPR, GRSF1, GRWD1, GSK3A, GSK3B, GSPT1, GSR, GSS, GSTK1, GSTM2, GSTM3, GSTO1, GSTP1, GTF2E2, GTF2F1, GTF2H3, GTF2I, GTF3C1, GTF3C4, GTF3C5, GTPBP1, GULP1, GYS1, GZMB, H1-10, H1-2, H2AZ1, H2BC11, H2BC12, HACL2, HADH, HADHA, HADHB, HAGH, HARS1, HAT1, HBS1L, HCFC1, HDAC1, HDAC2, HDGF, HDLBP, HEATR1, HECTD1, HELLS, HERC2, HEXB, HEXIM1, HIBCH, HINT1, HK1, HLA-A, HLA-B, HLA-C, HM13, HMCN1, HMGA1, HMGA2, HMGB1, HMGB2, HMGB3, HMGCS1, HMOX2, HNRNPA0, HNRNPA1, HNRNPA2B1, HNRNPA3, HNRNPAB, HNRNPC, HNRNPD, HNRNPF, HNRNPH1, HNRNPH2, HNRNPH3, HNRNPK, HNRNPL, HNRNPM, HNRNPR, HNRNPU, HNRNPUL1, HNRNPUL2, HP1BP3, HPRT1, HRNR, HSD17B10, HSD17B11, HSD17B12, HSD17B4, HSDL2, HSP90AA1, HSP90AB1, HSP90B1, HSPA14, HSPA4, HSPA4L, HSPA5, HSPA6, HSPA8, HSPA9, HSPB1, HSPB8, HSPD1, HSPE1, HSPH1, HTATIP2, HUWE1, HYOU1, IARS1, IARS2, IBA57, ICMT, IDE, IDH1, IDH2, IDH3A, IDH3B, IFIT5, IFRD1, IGF2BP1, IGF2BP2, IGF2BP3, IGF2R, IK, IKBIP, IKBKG, IL16, ILF2, ILF3, ILK, ILKAP, IMMT, IMPA1, IMPDH1, IMPDH2, INA, INTS3, INTS9, IPO11, IPO4, IPO5, IPO7, IPO8, IPO9, IQGAP1, IRAK1, IRAK2, IRF2BP1, ISOC1, ISOC2, IST1, ISYNA1, ITGA11, ITGAV, ITGB1, ITM2C, ITPA, JUP, KARS1, KCMF1, KCTD12, KCTD5, KDELR2, KDM2A, KDM3B, KHDRBS1, KHSRP, KIAA2013, KIF11, KIF13B, KIF2A, KIF4A, KIF5B, KIFC1, KLC2, KLC4, KPNA1, KPNA2, KPNA3, KPNA4, KPNA6, KPNB1, KPRP, KRI1, KRT1, KRT10, KRT14, KRT16, KRT17, KRT18, KRT19, KRT2, KRT5, KRT6A, KRT73, KRT78, KRT8, KRT9, KRTCAP2, KTN1, LAMP1, LAMP2, LAMTOR1, LANCL1, LANCL3, LAP3, LARP1, LARP4, LARP7, LARS1, LAS1L, LASP1, LBR, LCMT1, LDHA, LDHB, LEMD3, LETM1, LGALS3, LGALS3BP, LGMN, LIG1, LIMA1, LIN7A, LLGL1, LMAN1, LMAN2, LMAN2L, LMBRD2, LMF2, LMNA, LMNB1, LMO4, LNPEP, LONP1, LPCAT1, LPP, LRBA, LRPPRC, LRRC40, LRRC47, LRRC59, LRRC8E, LRRC9, LRRFIP1, LSM4, LSM7, LTA4H, LTV1, LUC7L, LUC7L2, LUC7L3, LYAR, LYPLA1, LYPLA2, LYZ, M6PR, MACF1, MACROD1, MAD2L1, MAGED2, MAGOHB, MALT1, MAOA, MAP1B, MAP1S, MAP2K2, MAP2K3, MAP3K7, MAP4, MAP4K4, MAPK1, MAPK3, MAPRE1, MAPRE2, MARCKS, MARCKSL1, MAT2A, MAT2B, MATR3, MAVS, MAZ, MBD3, MBNL1, MBOAT7, MCAT, MCCC1, MCCC2, MCM10, MCM2, MCM3, MCM4, MCM5, MCM6, MCM7, MCMBP, MCTS1, MCU, MDH1, MDH2, ME1, ME2, MED1, MED12, MED15, MEMO1, MEN1, METAP1, METAP2, METTL3, MGMT, MGST2, MGST3, MICOS13, MIDEAS, MIF, MKI67, MLEC, MLF2, MLKL, MMGT1, MMP8, MMS19, MMUT, MNAT1, MOB2, MOCS2, MOCS3, MOGS, MON2, MOSPD2, MOV10, MPDU1, MPI, MPP3, MPRIP, MPST, MPV17L, MRI1, MRPL13, MRPL15, MRPL19, MRPL2, MRPL21, MRPL22, MRPL23, MRPL28, MRPL37, MRPL38, MRPL4, MRPL41, MRPL44, MRPL45, MRPL46, MRPL47, MRPL50, MRPL54, MRPL9, MRPS14, MRPS15, MRPS16, MRPS17, MRPS18B, MRPS2, MRPS23, MRPS27, MRPS34, MRPS35, MRPS5, MRPS6, MRPS7, MRPS9, MRRF, MRTO4, MSH2, MSH6, MSMO1, MSMP, MSN, MT-ATP6, MT-CO2, MT-ND1, MT-ND4, MTA2, MTAP, MTCH1, MTCH2, MTDH, MTHFD1, MTHFD1L, MTHFD2, MTMR1, MTPAP, MTREX, MTX2, MXRA7, MYBBP1A, MYG1, MYH10, MYH9, MYL6, MYLK, MYO1B, MYO1C, MYO6, MYOF, NAA10, NAA15, NAA25, NAA40, NAA50, NACA, NADSYN1, NAE1, NAF1, NAMPT, NANS, NAP1L1, NAP1L4, NAPA, NARS1, NASP, NAT10, NBAS, NCAPD2, NCAPD3, NCAPG, NCAPG2, NCAPH, NCBP1, NCKAP1, NCLN, NCOA5, NCR3LG1, NCSTN, NDC80, NDRG1, NDRG3, NDUFA10, NDUFA11, NDUFA13, NDUFA6, NDUFA7, NDUFA9, NDUFAF4, NDUFB10, NDUFB11, NDUFB4, NDUFB8, NDUFB9, NDUFS1, NDUFS2, NDUFS7, NDUFS8, NDUFV1, NDUFV2, NEDD4L, NEDD8, NEUROG2, NF1, NFASC, NFXL1, NHERF1, NHLRC2, NIBAN2, NIF3L1, NIN, NIPBL, NIPSNAP1, NIPSNAP3A, NLE1, NLN, NMD3, NME1, NME3, NMNAT3, NMT1, NNT, NOB1, NOC2L, NOC3L, NOL10, NOL6, NOL9, NOLC1, NOMO2, NONO, NOP14, NOP16, NOP2, NOP56, NOP58, NOTCH2, NPC1, NPEPPS, NPLOC4, NPM1, NPM3, NPTN, NQO1, NRBP1, NSDHL, NSF, NSUN2, NT5C2, NT5DC1, NT5DC2, NTMT1, NTPCR, NTSR1, NUBP1, NUBP2, NUCB1, NUCB2, NUCLEOLIN, NUDC, NUDT10, NUDT12, NUDT16L1, NUDT19, NUDT21, NUMA1, NUP107, NUP133, NUP153, NUP155, NUP160, NUP188, NUP205, NUP210, NUP214, NUP37, NUP54, NUP62, NUP85, NUP88, NUP93, NUP98, NUTF2, NXF1, NXN, OAS3, OAT, OCIAD1, OCIAD2, OCLN, OGA, OGDH, OGFOD1, OGT, OLA1, OPA1, OR10J1, OR4X1, ORC4, ORMDL2, OSBP, OSBPL3, OSBPL8, OTUB1, OTUD4, OXCT1, OXLD1, OXSR1, P4HA1, P4HB, PA2G4, PABPC1, PABPC4, PAF1, PAFAH1B1, PAFAH1B2, PAICS, PAIP1, PAK2, PAPOLA, PAPSS2, PARD3, PARK7, PARN, PARP1, PARVA, PBK, PBRM1, PC, PCBP1, PCBP2, PCCA, PCCB, PCMT1, PCNA, PCYOX1, PCYOX1L, PCYT1B, PDCD4, PDCD6, PDCD6IP, PDE12, PDE6G, PDHA1, PDHB, PDIA3, PDIA4, PDIA6, PDK3, PDLIM1, PDLIM5, PDLIM7, PDP1, PDPK1, PDPR, PDS5A, PDS5B, PDXK, PDXP, PEBP1, PEF1, PELO, PELP1, PEPD, PES1, PEX14, PFAS, PFDN2, PFDN5, PFKL, PFKM, PFKP, PFN1, PGAM5, PGD, PGK1, PGLS, PGM1, PGM2, PGM3, PGP, PGRMC1, PGRMC2, PHB1, PHB2, PHF5A, PHF6, PHGDH, PHPT1, PI4K2A, PICALM, PIGS, PIGT, PIGU, PIK3C2A, PIK3R4, PIN1, PIN4, PIR, PITHD1, PITPNB, PITRM1, PKM, PKN1, PKN2, PKP2, PKP3, PLAA, PLCG1, PLCH1, PLEC, PLIN2, PLIN3, PLK5, PLOD3, PLRG1, PLS1, PLS3, PLXDC2, PMM2, PMPCA, PMPCB, PNO1, PNP, PNPO, PNPT1, POFUT1, POGLUT2, POGLUT3, POLA1, POLA2, POLD1, POLD2, POLD3, POLDIP2, POLDIP3, POLG, POLR2B, POLR2C, POLR2E, POLR2H, POP1, POP4, POPDC2, POR, PPA1, PPA2, PPAT, PPFIBP1, PPIA, PPIB, PPID, PPIF, PPIH, PPIL1, PPIL2, PPIP5K1, PPM1G, PPME1, PPP1CA, PPP1CB, PPP1R10, PPP1R7, PPP2CB, PPP2R1A, PPP2R2A, PPP2R5C, PPP2R5D, PPP3CA, PPP4C, PPP5C, PPP6C, PPP6R3, PPT1, PQBP1, PRAF2, PRCP, PRDX1, PRDX2, PRDX3, PRDX4, PRDX5, PRDX6, PREP, PREPL, PRIM1, PRIM2, PRKAA1, PRKACA, PRKAG1, PRKAR1A, PRKAR2A, PRKCI, PRKCSH, PRKDC, PRM2, PRMT3, PRMT5, PROCR, PRODH, PRP4K, PRPF19, PRPF31, PRPF38B, PRPF40A, PRPF6, PRPF8, PRPS1, PRPSAP1, PRPSAP2, PRRC1, PRRC2A, PRRC2C, PRX, PRXL2A, PSAT1, PSIP1, PSMA1, PSMA2, PSMA3, PSMA4, PSMA5, PSMA6, PSMA7, PSMB1, PSMB2, PSMB3, PSMB4, PSMB5, PSMB6, PSMB7, PSMC1, PSMC2, PSMC3, PSMC4, PSMC5, PSMC6, PSMD1, PSMD10, PSMD11, PSMD12, PSMD13, PSMD14, PSMD2, PSMD3, PSMD4, PSMD6, PSMD7, PSMD8, PSME1, PSME2, PSME3, PSME4, PSMF1, PSMG1, PSMG2, PSPC1, PSPH, PTBP1, PTBP3, PTCD3, PTDSS2, PTGES2, PTGES3, PTGR1, PTK2, PTK7, PTP4A1, PTPMT1, PTPN1, PTPN11, PTPN9, PTRH2, PUF60, PUM1, PURA, PURG, PUS1, PWP1, PYCR2, PYGB, PYGL, QDPR, QKI, QSOX2, RAB10, RAB11B, RAB11FIP1, RAB14, RAB18, RAB1A, RAB1B, RAB21, RAB2A, RAB3GAP1, RAB3GAP2, RAB5B, RAB5C, RAB6A, RAB7A, RAB8A, RAB9A, RABAC1, RABGGTB, RABL6, RAC1, RAD23B, RAD50, RADX, RAE1, RAI14, RALA, RALY, RAN, RANBP1, RANBP2, RANBP9, RANGAP1, RAP1B, RARS1, RAVER1, RBBP4, RBBP7, RBM12, RBM12B, RBM15, RBM15B, RBM25, RBM39, RBM4, RBMX, RBX1, RCC1, RCC2, RCL1, RCN1, RDX, RECQL, RELA, RER1, RET, RETSAT, REXO2, RFC1, RFC2, RFC3, RFC4, RFC5, RFT1, RHBDD2, RHEB, RHOG, RHOT2, RIC8A, RIF1, RIMOC1, RNASEH1, RNASEH2A, RNASEH2B, RNF40, RNH1, RNMT, RNPEP, RNPS1, RO60, ROCK2, RP2, RPA1, RPA2, RPAP3, RPF2, RPL10, RPL10A, RPL11, RPL12, RPL13, RPL13A, RPL14, RPL15, RPL17, RPL18, RPL18A, RPL19, RPL21, RPL22, RPL22L1, RPL23, RPL23A, RPL24, RPL26, RPL27, RPL27A, RPL28, RPL29, RPL3, RPL30, RPL31, RPL32, RPL34, RPL35, RPL35A, RPL36, RPL37A, RPL38, RPL4, RPL5, RPL6, RPL7, RPL7A, RPL8, RPL9, RPLP0, RPLP1, RPLP2, RPN1, RPN2, RPP30, RPRD1B, RPS10, RPS11, RPS12, RPS13, RPS14, RPS15, RPS15A, RPS16, RPS18, RPS19, RPS2, RPS20, RPS21, RPS23, RPS24, RPS25, RPS27, RPS27A, RPS27L, RPS28, RPS29, RPS3, RPS3A, RPS4X, RPS5, RPS6, RPS6KA3, RPS6KB2, RPS7, RPS8, RPS9, RPSA, RRAGD, RRAS2, RRM1, RRM2, RRP12, RRP1B, RRP8, RSF1, RSL1D1, RTCA, RTN3, RTN4, RUVBL1, RUVBL2, RYR1, S100A10, S100A11, SAAL1, SACM1L, SAE1, SAFB, SAFB2, SAMHD1, SAMM50, SAPCD2, SAR1A, SAR1B, SARNP, SART1, SART3, SBDS, SCAMP1, SCAMP2, SCAMP3, SCARB1, SCARB2, SCD, SCD5, SCFD1, SCO1, SCO2, SCRIB, SCRN1, SCYL1, SCYL2, SDHA, SDHB, SEC11A, SEC13, SEC14L4, SEC16A, SEC22B, SEC23A, SEC23B, SEC23IP, SEC24A, SEC24B, SEC24C, SEC24D, SEC31A, SEC61A1, SEC61G, SEC63, SEH1L, SEL1L, SEMA4F, SEPHS1, SEPTIN11, SEPTIN7, SEPTIN8, SEPTIN9, SERBP1, SERPINB1, SERPINB12, SERPINB6, SERPINH1, SETD1B, SETX, SF1, SF3A1, SF3A2, SF3A3, SF3B1, SF3B2, SF3B3, SF3B4, SFPQ, SFXN1, SFXN4, SGPL1, SGTA, SH2D4A, SH3GL1, SH3GLB1, SH3GLB2, SHMT1, SHMT2, SHOC2, SIGMAR1, SKIC2, SKIC3, SKIC8, SKP1, SKP2, SLC12A2, SLC16A1, SLC1A5, SLC22A10, SLC25A1, SLC25A10, SLC25A11, SLC25A13, SLC25A22, SLC25A24, SLC25A3, SLC25A4, SLC25A5, SLC25A6, SLC27A2, SLC29A1, SLC2A1, SLC2A3, SLC30A1, SLC33A1, SLC34A3, SLC38A2, SLC39A14, SLC3A2, SLC7A5, SLFN11, SLIRP, SLK, SLTM, SMAP1, SMARCA4, SMARCA5, SMARCB1, SMARCC1, SMARCC2, SMARCD2, SMC1A, SMC2, SMC3, SMC4, SMCHD1, SMG1, SMG8, SMNDC1, SMS, SMU1, SNAP23, SND1, SNRNP200, SNRNP40, SNRNP70, SNRPA, SNRPA1, SNRPB, SNRPB2, SNRPC, SNRPD1, SNRPD2, SNRPD3, SNRPE, SNRPF, SNW1, SNX1, SNX12, SNX18, SNX2, SNX4, SNX5, SNX6, SORD, SORT1, SPAG17, SPAG5, SPAG9, SPATA18, SPATA2L, SPATS2L, SPCS1, SPCS2, SPTAN1, SPTBN1, SPTBN2, SPTLC1, SQSTM1, SRC, SRGAP1, SRM, SRP14, SRP54, SRP68, SRP72, SRPK1, SRPRB, SRRM1, SRRM2, SRRT, SRSF1, SRSF11, SRSF2, SRSF3, SRSF5, SRSF6, SRSF7, SRSF9, SSB, SSBP1, SSR1, SSR3, SSR4, SSRP1, ST13, ST8SIA2, STAG2, STAT1, STAT3, STAU1, STEEP1, STIM1, STIP1, STK24, STK25, STOM, STOML2, STRADA, STRAP, STRBP, STT3A, STT3B, STUB1, STX4, STX5, STX7, SUB1, SUCLA2, SUCLG1, SUGT1, SULT1A1, SUMO1, SUPT16H, SUPT5H, SUPT6H, SUPV3L1, SURF4, SVIL, SWAP70, SYAP1, SYK, SYNCRIP, SYNE1, SYNGR2, SYNJ2BP, SYPL1, TACC3, TACO1, TAF1D, TAGLN2, TALDO1, TAOK3, TARDBP, TARS1, TBC1D10B, TBC1D15, TBC1D24, TBCA, TBCB, TBCD, TBCE, TBL2, TBL3, TCEA1, TCEAL4, TCERG1, TCF25, TCOF1, TCP1, TEKTIP1, TELO2, TES, TEX10, TEX264, TFAM, TFG, TFRC, TGM5, THOC1, THOC2, THOC5, THOC6, THOP1, THRAP3, TIAL1, TIMM17A, TIMM17B, TIMM22, TIMM44, TIMM50, TIMP1, TIPRL, TJP1, TK1, TKT, TLN1, TLR1, TLR10, TM9SF2, TM9SF3, TM9SF4, TMBIM6, TMCO1, TMED10, TMED2, TMED9, TMEM109, TMEM14C, TMEM165, TMEM167A, TMEM179B, TMEM184C, TMEM214, TMEM219, TMEM223, TMEM33, TMEM41A, TMEM41B, TMEM43, TMEM87A, TMEM97, TMPO, TMTC3, TMX2, TMX4, TNPO1, TNPO2, TNPO3, TNRC6B, TOE1, TOMM20, TOMM22, TOMM34, TOMM40, TOP1, TOR1A, TOR1AIP2, TP53, TP53BP1, TP53RK, TPD52L2, TPI1, TPM3, TPM4, TPP1, TPP2, TPR, TPT1, TPX2, TRA2B, TRAM1, TRAP1, TRAPPC3, TRIM25, TRIM26, TRIM28, TRIM4, TRIO, TRIP12, TRIP13, TRIP6, TRMT10C, TRMT112, TRMT1L, TRMT5, TRMT6, TSC2, TSEN34, TSFM, TSG101, TSLIG3A, TSLIG3B, TSN, TSNAX, TSR1, TTC1, TTC16, TTC6, TTI1, TTK, TTLL12, TTYH3, TUBA1A, TUBA1B, TUBA1C, TUBB, TUBB2A, TUBB3, TUBB4A, TUBB4B, TUBB6, TUBG1, TUBGCP2, TUFM, TWF1, TWF2, TXLNA, TXN, TXNDC17, TXNDC5, TXNL1, TXNRD1, TYMS, U2AF2, U2SURP, UAP1, UBA1, UBA2, UBA6, UBAC2, UBAP2, UBAP2L, UBE2A, UBE2B, UBE2D1, UBE2D3, UBE2E3, UBE2I, UBE2K, UBE2L3, UBE2M, UBE2N, UBE2O, UBE2S, UBE4B, UBL5, UBLCP1, UBQLN3, UBR4, UBR5, UBXN1, UBXN4, UBXN7, UCHL1, UCHL3, UCHL5, UFL1, UFM1, UGDH, UGGT1, UGP2, UHRF1, UMPS, UNC45A, UPF1, UPF3B, UQCR10, UQCRC1, UQCRC2, UQCRFS1, UQCRQ, UROD, USO1, USP10, USP11, USP14, USP24, USP39, USP47, USP48, USP5, USP7, USP9X, UTP20, UTRN, VAMP3, VAMP7, VAPA, VAPB, VARS2, VASN, VAT1, VAV2, VBP1, VCL, VCP, VDAC1, VDAC2, VDAC3, VIM, VMP1, VPS11, VPS26A, VPS29, VPS35, VPS4A, VPS4B, VPS51, VTA1, WARS1, WASF2, WDR1, WDR12, WDR18, WDR26, WDR33, WDR5, WDR70, WDR77, WDR82, WDR86, WNK1, WRNIP1, XPNPEP1, XPO1, XPO5, XPO7, XPOT, XRCC5, XRCC6, XRN1, XRN2, XXYLT1, YARS1, YARS2, YBX1, YIPF2, YKT6, YME1L1, YTHDC2, YTHDF1, YTHDF2, YWHAB, YWHAE, YWHAG, YWHAH, YWHAQ, YWHAZ, ZBTB20, ZC3H11A, ZC3H14, ZC3H15, ZC3H4, ZC3HAV1, ZCCHC8, ZFP91, ZFR, ZFYVE16, ZMPSTE24, ZNF207, ZNF598, ZNF622, ZNRD2, ZRANB2, ZSWIM8, ZW10, ZYX
